Paper: PMC10198710
Source: Rummagene, which extracts columns of genes from supplementary tables. Genes are given as human symbols even where the study used another organism, and not in the table's order.

Column: ijo-62-6-05523.nxml--m6A
Caption: a variety of tumor treatments, which should help patients to achieve a better prognosis (**Table I**)  Role of m6A enzyme in tumor proliferation, invasion and migrationMETTL3Bladder cancerColorectal cancerGastric cancerMETTL14Stomach adenocarcinomaWTAPKIAA1429Lung adenocarcinomaMETTL16FTOEndometrial cancerALKBH5Epithelial ovarian cancerBreast cancerPancreatic cancerYTHDF1YTHDF2GlioblastomaProstate cancerHepatocellular carcinomaYTHDF3YTHDC1YTHDC2IGF2BP1IGF2BP2Head and neck squamous cell carcinomaIGF2BP3
Genes (15): METTL14, FTO, YTHDF1, IGF2BP2, METTL3, IGF2BP3, YTHDF3, METTL16, YTHDC1, IGF2BP1, YTHDF2, WTAP, ALKBH5, YTHDC2, VIRMA
